Paper: PMC3827825
Source: Rummagene, which extracts columns of genes from supplementary tables. Genes are given as human symbols even where the study used another organism, and not in the table's order.

Column: 1471-2350-14-118-S4.docx-0-Gene
Caption: 67 patients (Additional file 3: Table S2 variants without family segregation data, Additional file **4**)  Additional file 4: Table S3Variants of unknown significance identified in autosomal dominant and X-linked genes with decreased suspicion after parental testing  Click here for file
Genes (13): CDKL5, DCX, FGF14, IDH2, ITPR1, KCNC3, MYH7, SCN1A, SLC2A1, SLC33A1, SPTBN2, TTBK2, WASHC5

Column: 1471-2350-14-118-S3.docx-0-Gene
Caption: or in conditions that present with a similar phenotype in 67 patients (Additional file **3**)  Additional file 3: Table S2List of disease with variants of unknown significance (VUS) detected in patients for which parental testing results are not available  Click here for file
Genes (35): ABCD1, ASL, ATL1, ATXN7, BRAF, DCX, DMPK, DNM1L, DNM2, GAA, HLCS, IDH2, ITPR1, KCNC3, KIF1B, KIF5A, MAPT, MECP2, NEFL, OPA3, PC, PDHA1, PNKD, PPOX, RRM2B, RYR1, SCO2, SLC2A1, SLC33A1, SLC6A8, SPTBN2, TTBK2, UBE3A, WASHC5, ZFYVE26

Column: 1471-2350-14-118-S5.docx-0-Gene
Caption: S2 variants without family segregation data, Additional file 4: Table S3 and Additional file **5**  Additional file 5: Table S4Variants of unknown significance identified in autosomal recessive genes with decreased suspicion after parental testing  Click here for file
Genes (5): EARS2, NDUFAF6, SLC12A3, SUCLG1, SUOX
